Paper: PMC9560888
Gene lists read by software from the paper's tables and supplementary files (Rummagene). Names were converted to human gene symbols, whatever the organism studied; row order is not kept.

Column: 43556_2022_Article_95.nxml--Gene_editing_tool
Caption: opportunities to suppress angiogenesis in mouse models of oxygen-induced retinopathy and laser-induced choroid neovascularization [18**3**]  Representative preclinical studies of therapeutic gene editingZFNsIL2RGCRISPR/Cas9β-globinHBBZFN; TALENs; CRISPR/Cas9; meganucleaseF9ABEsZFNOTCPahHBVSPOLKASPHeEF2kNCOA5CXCR4CDK7RHONRLVEGFA or HIFLAVEGFADMDSOD1TMC1CBEs
Genes (15): ASPH, CDK7, CXCR4, DMD, F9, HBB, IL2RG, NCOA5, NRL, OTC, POLK, RHO, SOD1, TMC1, VEGFA
